Paper: PMC6704683
Source: Rummagene, which extracts columns of genes from supplementary tables. Genes are given as human symbols even where the study used another organism, and not in the table's order.

Column: 12879_2019_4356_MOESM3_ESM.docx-0-Unnamed_0
Caption: information describing these procedures is provided in Additional file 1: Appendix B, Additional file **3**  Table S2. Comparison of Bayley-III neurodevelopmental assessments 6 months after discharge for the clinical trial participants. (DOCX 78 kb)
Genes (5): CS QPCT FMOD PPP1R3A RGN
